Paper: PMC11831829
Gene lists read by software from the paper's tables and supplementary files (Rummagene). Names were converted to human gene symbols, whatever the organism studied; row order is not kept.

Column: 12944_2025_2466_MOESM2_ESM.xlsx-Table_S9-Unnamed_19
Genes (27): TRAFD1, ANKRD31, HERPUD1, UBXN2B, GCKR, APOC1, APOE, MAU2, TIMD4, CYP7A1, CELSR2, CILP2, ACAD10, SMARCA4, KPNB1, KANK4, NAA25, DHODH, POLK, LIPG, C12orf43, ALDH2, HECTD4, DOCK7, TRIB1, NPC1L1, USP1

Column: 12944_2025_2466_MOESM2_ESM.xlsx-Table_S9-Unnamed_20
Genes (30): ATG4C, UBXN2B, CYP7A1, TRAFD1, PSRC1, BRAP, APOB, NPEPPS, LDLR, HAVCR1, BCL3, DOCK7, APOC1, SPATA31H1, ACAA2, OASL, GATAD2A, RPL6, ALDH2, CSNK1G3, MAFB, TBKBP1, USP1, TXNL4B, HMGCR, DDX56, PBX4, ANKDD1B, CETP, HECTD4

Column: 12944_2025_2466_MOESM2_ESM.xlsx-Table_S9-Unnamed_21
Genes (65): NPEPPS, POLK, ZPR1, TIMD4, NCAN, ABCA5, ABCG8, EFCAB13, UBXN2B, USP1, DHX38, SNX17, KPNB1, TOMM40, LDLR, HAVCR1, PPP6R2, ACAD10, SMARCA4, HMGCR, PHC1, C12orf43, KLRG1, BCL3, APOE, ABCA10, IGF2R, CERT1, ALDH1A2, LIPG, GCKR, MAU2, USP24, SH2B3, TM6SF2, TRPS1, HNF1A, PMFBP1, APOB, APOC1, ATXN2, NPC1L1, GAS6, PCSK9, OASL, SUGP1, HECTD4, PTPN11, GMIP, DOCK7, ANKDD1B, TBKBP1, FADS2, ABCA6, CELSR2, NYNRIN, NAA25, ANKRD31, HAPLN4, PBX4, DHODH, CSNK1G3, GATAD2A, TMEM258, BRAP

Column: 12944_2025_2466_MOESM2_ESM.xlsx-Table_S11-Unnamed_14
Genes (98): NECTIN2, PBX4, PTPN11, HMGCR, TRPS1, MAMSTR, FUT2, HECTD4, GATAD2A, ABCA6, KPNB1, ABO, ALDH1A2, DOCK7, LIPG, TMEM258, NAA25, TBKBP1, DMWD, PSRC1, H4C8, M6PR, TMEM50A, EFCAB13, CELSR2, MACO1, TRAFD1, PLCG1, SUGP1, C12orf43, CERT1, ACAD10, H3C8, OASL, ZPR1, TXNL4B, PPP6R2, RHCE, CLPTM1, BRAP, ANKRD31, UBXN2B, KLRG1, APOB, CETP, BCL3, HNF1A, APOC1, IGF2R, SNX17, CYP7A1, NPEPPS, RSRP1, MAU2, PMFBP1, CLEC10A, GMIP, HAVCR1, NCAN, OTX1, DCPS, POLK, NPC1L1, GAS6, SH2B3, ATXN2, NOVA2, RASIP1, CBLC, IZUMO1, FADS2, BUD13, EHBP1, RELB, DHODH, NYNRIN, ZHX3, SMARCA4, PCSK9, SDC1, TOP1, LDLRAP1, ABCG8, USP24, PHC1, RPL6, LPA, ABCA5, CSNK1G3, GCKR, ASGR2, TIMD4, ASGR1, CILP2, DHX38, ANKDD1B, ST3GAL4, USP1
